Paper: PMC6305651
Source: Rummagene, which extracts columns of genes from supplementary tables. Genes are given as human symbols even where the study used another organism, and not in the table's order.

Column: MGG3-6-910-s002.xlsx-supplementary_table_s2-Unnamed_2
Caption: were listed for cancers with more than five smRMGs. See also Supporting Information Table **S2**  Click here for additional data file
Genes (9): ACACA, CDKN1A, CHD7, FGFR3, HERC1, KDM6A, LYST, SPTAN1, STAG2

Column: MGG3-6-910-s002.xlsx-supplementary_table_s2-Unnamed_6
Caption: were listed for cancers with more than five smRMGs. See also Supporting Information Table **S2**  Click here for additional data file
Genes (19): ANKRD17, ARID1B, CLIP4, DDHD1, DMXL2, EPHA2, GLG1, HTT, KIF1B, MT-CO2, MT-ND4, NR4A2, PAXIP1, POLE, PRG4, PTH2, RAD54L2, SMG1, WDR33

Column: MGG3-6-910-s002.xlsx-supplementary_table_s2-Unnamed_8
Caption: were listed for cancers with more than five smRMGs. See also Supporting Information Table **S2**  Click here for additional data file
Genes (48): ABCA7, ACACB, ARHGAP21, B2M, BTG1, BTG2, CACNA1H, CD79B, CFAP46, CIITA, DGKI, DNAJC13, DUSP2, FAS, GABRG3, H1-2, H1-3, H1-4, HLA-A, IGLL5, IRF4, IRF8, ITPKB, KIF1A, KLHL6, LAMA5, LOXHD1, LTB, MTUS1, MYD88, P2RY8, PCDHA10, PCDHA4, PDE3A, PIEZO1, PIM1, PKD1, RHPN2, SOCS1, STAT3, TENM4, TET2, TIAM2, TMSB4X, TNFAIP3, USP17L7, ZNF189, ZNF285

Column: MGG3-6-910-s002.xlsx-supplementary_table_s2-Unnamed_10
Caption: were listed for cancers with more than five smRMGs. See also Supporting Information Table **S2**  Click here for additional data file
Genes (7): COL6A5, DYNC2H1, EYS, LOC101927345, MUC12, MUC19, NTM

Column: MGG3-6-910-s002.xlsx-supplementary_table_s2-Unnamed_14
Caption: were listed for cancers with more than five smRMGs. See also Supporting Information Table **S2**  Click here for additional data file
Genes (5): ANKRD30BL, MT-ND5, PABPC1, PABPC3, PRSS3

Column: MGG3-6-910-s002.xlsx-supplementary_table_s2-Unnamed_22
Caption: were listed for cancers with more than five smRMGs. See also Supporting Information Table **S2**  Click here for additional data file
Genes (13): ADGRL3, EPHA5, MKI67, PLPPR4, PTPRZ1, SETBP1, SLC8A1, SLITRK2, SNTG1, SPATA31A6, STK11, TSHZ3, ZNF521

Column: MGG3-6-910-s002.xlsx-supplementary_table_s2-Unnamed_24
Caption: were listed for cancers with more than five smRMGs. See also Supporting Information Table **S2**  Click here for additional data file
Genes (10): ADGRL4, CFAP61, DYNC1H1, FN1, LRFN5, NFE2L2, SLITRK3, TPR, UNC5D, WDR17

Column: MGG3-6-910-s002.xlsx-supplementary_table_s2-Unnamed_30
Caption: were listed for cancers with more than five smRMGs. See also Supporting Information Table **S2**  Click here for additional data file
Genes (321): ABCA12, ABCA4, ABCB1, ABCB11, ABCB5, ABCC8, ABCC9, ACAN, ACSM2B, ADAM18, ADAM28, ADAM29, ADAM7, ADAMTS18, ADAMTS19, ADAMTS6, ADAMTS9, ADCY8, ADGRL2, ADH1B, ADH1C, AGBL1, ANK1, ANO4, ARAP2, ARID2, ARPP21, ATP13A4, ATP13A5, ATP8B4, BCL11A, BCLAF1, BSN, C10orf71, C3, C6, C7, C8A, C8B, C8orf34, CACNA1S, CACNA2D3, CASR, CATSPERB, CCDC141, CD163, CD163L1, CDH4, CDH6, CFAP47, CFAP54, CFB, CFH, CFTR, CHGB, CLCN1, CNTN4, CNTN5, CNTNAP4, COL11A2, COL14A1, COL19A1, COL1A1, COL28A1, COL4A1, COL4A3, COL4A4, COL4A5, COL4A6, COL5A1, COL5A2, COL5A3, CPAMD8, CPED1, CR1, CUX2, CYP2C19, DAB1, DCDC1, DDX60, DISP3, DNAH17, DOCK3, DPYD, DSC1, DSC2, DSC3, DSCAM, DSCAML1, DSG1, DSG4, DSP, DYSF, EFCAB6, EGFLAM, ELOA2, ENAM, EPHA6, EPHA7, ERC2, EVPL, F5, F8, FAM47A, FCGBP, FCRL5, FGA, FILIP1, FLNB, FLT1, FNDC1, FRAS1, FREM1, FSIP2, FYB2, GALNT17, GFRAL, GIMAP8, GK2, GLI2, GPC5, GPR179, GPRC6A, GRIA1, GRIA2, GRID2, GRIN2B, GRIN3A, GRM3, GRM7, GRM8, HDAC9, HECW1, HECW2, HEPHL1, HIVEP3, HYDIN, IGSF1, IL7R, ITGA4, ITPR1, JCAD, KCNB1, KCNB2, KCNH5, KCNH7, KCNQ3, KCNQ5, KCNT2, KDR, KEL, KIAA1210, KIAA1217, KIF4B, KIR2DL2, KIR3DL2, KLHDC7A, KSR2, LAMB4, LILRA1, LILRB4, LPA, LRBA, LRRC4C, LTBP2, MARCO, MBD5, MECOM, MORC1, MPP7, MROH7, MTUS2, MUC3A, MYH13, MYH15, MYO15A, MYO3A, MYO5B, MYO7B, MYOCD, MYOM2, MYOM3, MYT1L, NBEAL1, NBPF1, NDST4, NEBL, NEXMIF, NLRP11, NLRP12, NLRP13, NLRP4, NLRP5, NLRP9, NOS1, NRAS, NRK, NUP210L, NWD1, NYAP2, ODAD2, OGDHL, OR4K1, OR4M1, OR51S1, OSMR, OTOF, OTOGL, PAK5, PAPPA, PCARE, PCDH18, PCDHAC2, PCDHB3, PCDHB4, PCDHB5, PCDHB7, PCDHB8, PCDHGC5, PCNX2, PCSK5, PDE1A, PDE1C, PDGFRA, PGK2, PHLDB2, PIK3C2G, PLCB1, PLCB4, PLCE1, PLCH1, POM121L12, POTEG, PPFIA2, PPP1R3A, PRB2, PRUNE2, PSG3, PSG4, PTPRB, PTPRC, PTPRK, PTPRN2, PWWP3B, RBP3, RFX6, RGPD3, RGPD4, RGS7, RIMBP2, RNF17, RPTN, RUNX1T1, SACK1B, SAMD9, SAMD9L, SCAND3, SCN10A, SCN11A, SCN2A, SCN5A, SELP, SERPINB3, SEZ6L, SH3RF2, SIPA1L1, SLC15A2, SLC38A4, SLC8A3, SLC9A4, SLC9C1, SLC9C2, SLCO1B3, SLCO6A1, SLIT2, SLIT3, SNCAIP, SORL1, SPAG17, SPEG, SPTB, SRGAP3, ST18, ST6GAL2, STAB1, STK31, STON1-GTF2A1L, STXBP5L, SVEP1, SYNPO2, TCHHL1, TDRD5, TENM2, TENM4, TEX15, THEMIS, TLL1, TMC5, TMEM132B, TP63, TPTE2, TRA, TRANK1, TRHDE, TRPC4, TRPM6, TSHZ2, UGT1A1, UGT2A1, UGT2B10, UGT2B4, UNC79, USP29, VWF, XDH, XIRP1, ZBBX, ZDBF2, ZFPM2, ZNF560, ZNF99

Column: MGG3-6-910-s002.xlsx-supplementary_table_s2-Unnamed_32
Caption: were listed for cancers with more than five smRMGs. See also Supporting Information Table **S2**  Click here for additional data file
Genes (26): ASH1L, CELSR1, DCHS1, DCLK1, FBN1, GLI3, HECTD4, HSPG2, ITPR3, MAP2, MYH10, PRKDC, PSME4, PXDN, REV3L, RNF213, RNF43, SLITRK5, TRIO, TSPOAP1, UTRN, VPS13A, WDFY3, XYLT2, ZC3H13, ZNF43

Column: MGG3-6-910-s003.docx-1-Genes
Caption: a result, we identified 897 unique RMGs across 31 cancer types (Supporting Information Table **S1**)  Click here for additional data file
Genes (37): ATM, ATRX, BAP1, CDH1, CDKN2A, CELSR3, CFH, CIC, CTNNB1, DCHS1, DST, EGFR, FAT1, FAT2, FBN1, HSPG2, IDH1, KALRN, KIT, LRP1, MAP2, MYH10, NEFH, NF1, NRAS, PCDH17, RNF43, RYR3, SCN3A, SDK1, TET2, TP53, XYLT2, ZC3H13, ZFHX3, ZFHX4, ZNF43

Column: MGG3-6-910-s003.docx-2-Genes
Caption: a result, we identified 897 unique RMGs across 31 cancer types (Supporting Information Table **S1**)  Click here for additional data file
Genes (10): ABCC9, BAP1, CDKN2A, CFH, DMD, HSPG2, TP53, TTN, ZFHX3, ZFHX4
